Gene lists read by software from the paper's tables and supplementary files (Rummagene). Names were converted to human gene symbols, whatever the organism studied; row order is not kept.

Genes (1393): AAAS, AARS1, AASS, ABCB11, ABCC6, ABCC9, ABCD1, ABCD4, ABHD5, ACAD9, ACADM, ACADS, ACADVL, ACAN, ACAT1, ACO2, ACOX1, ACP5, ACSL4, ACTA2, ACTB, ACTG1, ACTL6A, ACVR1, ACY1, ADA, ADAR, ADCY5, ADGRG1, ADGRG6, ADK, ADNP, ADPRS, ADSL, AFF2, AFF4, AFG2A, AFG3L2, AGA, AGL, AGPS, AGXT, AHDC1, AHI1, AIFM1, AIMP1, AIPL1, AIRE, AK2, AKR1D1, AKT1, AKT3, ALAD, ALDH18A1, ALDH3A2, ALDH4A1, ALDH5A1, ALDH7A1, ALDOA, ALDOB, ALG1, ALG11, ALG12, ALG13, ALG3, ALG6, ALG8, ALMS1, ALPL, ALX3, ALX4, AMER1, AMPD2, AMT, ANKH, ANKRD11, ANO5, ANTXR1, AP1S1, AP1S2, AP3B1, AP3B2, AP4B1, AP4E1, AP4M1, AP4S1, ARCN1, ARFGEF2, ARG1, ARHGEF6, ARHGEF9, ARID1A, ARID1B, ARID2, ARL13B, ARL14EP, ARL6, ARMC9, ARSA, ARSB, ARSL, ARV1, ARX, ASAH1, ASH1L, ASL, ASPA, ASPM, ASS1, ASXL1, ASXL2, ASXL3, ATAD3A, ATIC, ATL1, ATM, ATP13A2, ATP1A1, ATP1A2, ATP1A3, ATP6AP2, ATP6V0A2, ATP6V1A, ATP6V1B1, ATP6V1B2, ATP7A, ATP8B1, ATR, ATRX, AUH, AUTS2, B3GALNT2, B3GALT6, B3GLCT, B4GALNT1, B4GALT7, BBS1, BBS10, BBS12, BBS2, BBS4, BBS5, BBS7, BBS9, BCAP31, BCKDHA, BCKDHB, BCKDK, BCL11A, BCOR, BCS1L, BFSP2, BGN, BHLHA9, BICD2, BLM, BLTP1, BMP4, BMPER, BMPR1B, BOLA3, BPNT2, BPTF, BRAF, BRAT1, BRF1, BRPF1, BRWD3, BSCL2, BSND, BTD, BUB1B, C12orf57, C19orf12, C2CD3, CA2, CA8, CACNA1A, CACNA1C, CACNA1D, CACNA1G, CAMK2A, CAMK2B, CAMTA1, CARS2, CASK, CASR, CBL, CBS, CC2D1A, CC2D2A, CCBE1, CCDC22, CCDC40, CCDC88C, CCND2, CCNO, CCT5, CD96, CDC42, CDC6, CDH11, CDH15, CDH23, CDH3, CDK13, CDK16, CDK5RAP2, CDKL5, CDKN1C, CDON, CENPF, CEP104, CEP135, CEP152, CEP290, CEP41, CEP57, CEP63, CEP83, CERT1, CFAP418, CHAMP1, CHD2, CHD4, CHD7, CHD8, CHL1, CHM, CHMP1A, CHRDL1, CHRNG, CHST14, CHST3, CHSY1, CHUK, CIB2, CIC, CIT, CKAP2L, CLCN2, CLCN4, CLCN7, CLDN19, CLN3, CLN5, CLN6, CLN8, CLP1, CLPB, CLTC, CNKSR2, CNNM2, CNOT3, CNTNAP2, COA8, COASY, COG1, COG4, COG5, COG7, COG8, COL10A1, COL11A1, COL18A1, COL1A1, COL2A1, COL4A1, COL4A2, COL4A3, COL4A4, COL6A1, COL9A1, COL9A2, COL9A3, COLEC11, COMP, COQ4, COQ8A, COQ9, COX10, COX15, COX6B1, COX7B, CPAP, CPLANE1, CPS1, CRADD, CRB1, CRB2, CRBN, CREBBP, CRPPA, CRX, CRYAA, CRYBA1, CRYBB1, CRYBB2, CRYBB3, CRYGD, CSNK2A1, CSNK2B, CSPP1, CSTB, CTC1, CTCF, CTDP1, CTNNB1, CTNS, CTSA, CTSD, CTSF, CTSK, CUL4B, CUX2, CYB5R3, CYC1, CYP1B1, CYP27A1, CYP2U1, CYP7B1, D2HGDH, DAG1, DARS1, DARS2, DBT, DCAF17, DCC, DCHS1, DCX, DDB2, DDC, DDHD2, DDOST, DDX11, DDX3X, DDX53, DEAF1, DENND5A, DEPDC5, DHCR24, DHCR7, DHDDS, DHFR, DHTKD1, DHX30, DIAPH1, DIP2B, DIS3L2, DKC1, DLAT, DLD, DLG1, DLG2, DLG3, DLG4, DLL3, DLL4, DMD, DMP1, DNAAF11, DNAAF19, DNAAF3, DNAAF4, DNAJC12, DNAJC19, DNM1, DNMT3A, DNMT3B, DOCK6, DOCK7, DOCK8, DOLK, DPAGT1, DPF2, DPM1, DPM3, DPP6, DPYD, DRC2, DRC4, DSPP, DSTYK, DVL1, DYM, DYNC1H1, DYNC2H1, DYNC2I2, DYRK1A, EBF3, EBP, ECEL1, EDA, EDNRA, EED, EEF1A2, EEF1B2, EFTUD2, EHMT1, EIF2AK3, EIF2S3, EIF3F, EIF4A3, ELAC2, ELN, ELOVL4, ELP2, EML1, EMX2, ENPP1, EOGT, EP300, EPB41L1, EPG5, ERCC1, ERCC2, ERCC3, ERCC4, ERCC5, ERCC6, ERCC6L2, ERCC8, ERF, ERLIN2, ERMARD, ESCO2, ETFA, ETFB, ETFDH, ETHE1, EVC, EVC2, EXOSC3, EXT2, EXTL3, EYA1, EZH2, FA2H, FAAH2, FAM111A, FAM120C, FAM161A, FAM20A, FAM20C, FANCA, FANCC, FANCD2, FANCE, FANCF, FANCG, FANCI, FAR1, FAT4, FBN1, FBP1, FBXL4, FBXO11, FBXW4, FERRY3, FGD1, FGF10, FGF12, FGF14, FGF3, FGFR2, FH, FHL1, FIG4, FKBP14, FKRP, FKTN, FLNA, FLNB, FLT4, FLVCR1, FLVCR2, FMN2, FMR1, FOLR1, FOXC1, FOXC2, FOXE1, FOXE3, FOXF1, FOXG1, FOXN1, FOXP1, FOXP2, FOXRED1, FRAS1, FREM2, FRMPD4, FTCD, FTL, FTO, FTSJ1, FUCA1, FUT8, FXN, FYCO1, FZD6, GAA, GABBR2, GABRA1, GABRB2, GABRB3, GABRG2, GALC, GALE, GALK1, GALT, GAMT, GATA2, GATA4, GATA6, GATAD2B, GATM, GBA1, GBA2, GCDH, GCH1, GDF5, GDF6, GDI1, GFAP, GFER, GFM1, GHR, GJA1, GJA3, GJA8, GJB1, GJB2, GJB3, GJC2, GK, GLB1, GLDC, GLE1, GLI2, GLI3, GLIS3, GLMN, GLUL, GLYCTK, GM2A, GMPPA, GMPPB, GNAI1, GNAI3, GNAO1, GNAS, GNB1, GNPAT, GNPTAB, GNPTG, GNS, GPAA1, GPC3, GPR179, GPSM2, GRHL3, GRIA1, GRIA2, GRIA3, GRIA4, GRID2, GRIK2, GRIN1, GRIN2A, GRIN2B, GRIN2D, GRM1, GRM6, GSS, GTF2H5, GTPBP2, GTPBP3, GUCY2C, GUSB, H1-4, H4C3, HACE1, HADH, HADHA, HAX1, HCCS, HCFC1, HCN1, HDAC4, HDAC8, HECW2, HERC1, HESX1, HEXA, HEXB, HGSNAT, HIBCH, HINT1, HIVEP2, HLCS, HMGCL, HMGCS2, HNF1B, HNF4A, HNRNPH2, HNRNPK, HNRNPU, HOXA1, HOXA13, HOXC13, HOXD13, HPD, HPGD, HPRT1, HPS1, HPSE2, HR, HRAS, HSD17B10, HSD17B4, HSD3B7, HSF4, HSPD1, HSPG2, HTRA2, HTT, HUWE1, HYAL1, HYCC1, HYDIN, HYLS1, IARS1, IBA57, IDH2, IDS, IDUA, IER3IP1, IFIH1, IFITM5, IFT122, IFT172, IFT43, IFT80, IGF1, IGF1R, IGF2, IHH, IKBKG, IL11RA, IL1RAPL1, IL1RAPL2, INPP5E, INPP5K, INPPL1, IQSEC2, IRF2BPL, IRF6, IRX5, ITGA7, ITPR1, IVD, JAG1, JAGN1, JAK3, JAM3, KANSL1, KARS1, KAT6A, KAT6B, KBTBD13, KCNA2, KCNB1, KCNC1, KCNC3, KCND3, KCNH1, KCNJ10, KCNJ11, KCNJ6, KCNK9, KCNQ1, KCNQ2, KCNQ3, KCNQ5, KCNT1, KCTD1, KCTD7, KDM1A, KDM5B, KDM5C, KDM6A, KIAA0586, KIDINS220, KIF11, KIF1A, KIF22, KIF2A, KIF5A, KIF5C, KIF7, KIFBP, KIRREL3, KIT, KLF1, KLHL15, KLHL40, KMT2A, KMT2B, KMT2C, KMT2D, KNL1, KPTN, KRAS, L1CAM, L2HGDH, LAMA1, LAMA2, LAMB1, LAMC3, LAMP2, LARGE1, LARP7, LDB3, LEMD3, LFNG, LGI4, LHX3, LHX4, LIG4, LINS1, LMBRD1, LMNA, LMX1B, LONP1, LRP2, LRP4, LRP5, LRPPRC, LTBP2, LTBP3, MAB21L2, MAF, MAGEL2, MAN1B1, MAN2B1, MANBA, MAOA, MAP2K1, MAP2K2, MAP3K1, MAPK10, MAPRE2, MASP1, MAT1A, MATN3, MBD5, MBOAT7, MBTPS2, MC2R, MCCC1, MCCC2, MCOLN1, MCPH1, MDH2, MECP2, MED12, MED13L, MED17, MED23, MED25, MEF2C, MESP2, MFF, MFRP, MFSD2A, MFSD8, MGAT2, MGP, MICU1, MID1, MKKS, MKS1, MLC1, MLYCD, MMAA, MMAB, MMACHC, MMADHC, MMP13, MMUT, MNX1, MOCS1, MOCS2, MOGS, MPDU1, MPI, MPLKIP, MRPS22, MSL3, MSMO1, MSX1, MSX2, MTHFR, MTO1, MTOR, MTR, MTRFR, MTRR, MVK, MYCN, MYH6, MYH8, MYH9, MYO5A, MYO5B, MYT1L, NAA10, NAA15, NACC1, NAGA, NAGLU, NAGS, NALCN, NANS, NBAS, NBN, NDE1, NDP, NDST1, NDUFA1, NDUFAF2, NDUFS1, NDUFS4, NDUFS7, NDUFS8, NDUFV1, NEK1, NEU1, NEXMIF, NF1, NFIA, NFIX, NFU1, NGLY1, NHS, NIPBL, NKX2-1, NKX3-2, NLGN3, NMNAT1, NODAL, NOG, NONO, NOTCH2, NPC1, NPC2, NPHP1, NPHP3, NPHP4, NPHS1, NPR2, NR2F1, NR2F2, NR5A1, NRAS, NRXN1, NRXN2, NSD1, NSDHL, NSUN2, NT5C2, NT5C3A, NTRK1, NUBPL, NUP107, NUP62, NYX, OCLN, OCRL, ODAD1, ODAD2, ODAPH, OFD1, OGT, OPA3, OPHN1, ORC6, OSGEP, OTC, OTOGL, OTUD6B, OTULIN, OTX2, PACS1, PACS2, PAFAH1B1, PAH, PAK3, PAPSS2, PARN, PAX3, PAX6, PAX8, PAX9, PC, PCARE, PCCA, PCCB, PCDH19, PCGF2, PCNT, PDE4D, PDE6G, PDGFRB, PDHA1, PDHX, PDSS1, PDSS2, PEPD, PET100, PEX1, PEX10, PEX11B, PEX12, PEX13, PEX14, PEX16, PEX19, PEX2, PEX26, PEX3, PEX5, PEX6, PEX7, PGAP1, PGAP2, PGAP3, PGK1, PGM1, PGM3, PHF21A, PHF6, PHF8, PHGDH, PHIP, PIGA, PIGH, PIGL, PIGN, PIGO, PIGT, PIGV, PIK3CA, PIK3R1, PIK3R2, PITX2, PITX3, PKD1L1, PKHD1, PLA2G6, PLAA, PLCB1, PLK4, PLOD2, PLP1, PLPBP, PMM2, PMS2, PNKP, PNPLA6, PNPO, PNPT1, POC1B, POGZ, POLD1, POLG, POLR1C, POLR1D, POLR3A, POLR3B, POMGNT1, POMGNT2, POMT1, POMT2, PORCN, POU1F1, PPA2, PPM1D, PPP1CB, PPP2R1A, PPP2R5D, PPT1, PQBP1, PRDM12, PRKD1, PRMT7, PRODH, PROP1, PRPS1, PRRT2, PRSS12, PRSS56, PRUNE1, PSAP, PSMB8, PSMD12, PSPH, PTCH1, PTCHD1, PTDSS1, PTEN, PTF1A, PTH1R, PTHLH, PTPN11, PTPN23, PTS, PUF60, PURA, PUS1, PYCR1, PYCR2, QARS1, QDPR, QRICH1, RAB11B, RAB18, RAB23, RAB39B, RAB3GAP1, RAB3GAP2, RAC1, RAD21, RAF1, RAI1, RARB, RARS2, RASA1, RAX, RBBP8, RBM10, RBPJ, RELN, RERE, RETREG1, RFT1, RHOBTB2, RIT1, RLIM, RMND1, RNASEH2A, RNASEH2B, RNASEH2C, RNASET2, RNF125, RNF135, ROBO3, ROGDI, ROR2, RORA, RPE65, RPGRIP1, RPGRIP1L, RPL10, RPS19, RPS23, RPS6KA3, RRM2B, RSPH1, RSPH3, RSPO4, RTEL1, RTN4IP1, RTTN, RUNX2, RXYLT1, SACS, SALL1, SALL4, SAMD9, SAMHD1, SATB2, SBDS, SC5D, SCAPER, SCARF2, SCN11A, SCN1A, SCN2A, SCN3A, SCN4A, SCN8A, SCO1, SCO2, SDCCAG8, SDHA, SDHAF1, SEC23B, SERAC1, SET, SETBP1, SETD1A, SETD1B, SETD2, SETD5, SGPL1, SGSH, SH3PXD2B, SHANK1, SHANK2, SHANK3, SHH, SHOC2, SHROOM4, SIK1, SIL1, SIN3A, SIX1, SIX3, SIX5, SKI, SKIC2, SKIC3, SLC12A5, SLC12A6, SLC13A5, SLC16A2, SLC17A5, SLC19A3, SLC1A4, SLC25A1, SLC25A12, SLC25A15, SLC25A22, SLC25A26, SLC25A38, SLC26A2, SLC27A4, SLC2A1, SLC2A2, SLC33A1, SLC35A1, SLC35A2, SLC35C1, SLC35D1, SLC39A13, SLC39A14, SLC39A8, SLC45A1, SLC46A1, SLC4A1, SLC4A11, SLC4A4, SLC5A5, SLC6A1, SLC6A17, SLC6A19, SLC6A3, SLC6A8, SLC6A9, SLC9A6, SLX4, SMAD3, SMAD4, SMARCA2, SMARCA4, SMARCB1, SMARCD2, SMARCE1, SMC1A, SMC3, SMCHD1, SMOC1, SMPD1, SMPD4, SMS, SNAP29, SNRPB, SNX14, SON, SOS1, SOX10, SOX11, SOX17, SOX2, SOX3, SOX5, SOX9, SPAG1, SPART, SPECC1L, SPEG, SPG11, SPR, SPRED1, SPTAN1, SPTBN2, SRCAP, SRD5A3, SRGAP3, SRY, SSR4, ST3GAL3, ST3GAL5, STAG1, STAMBP, STAR, STAT1, STIL, STRA6, STRADA, STS, STT3A, STX1B, STXBP1, SUCLG1, SUMF1, SUOX, SURF1, SYN1, SYNGAP1, SYNJ1, SYP, SYT1, SZT2, TAB2, TAF1, TAF13, TAF6, TAFAZZIN, TANGO2, TAT, TBC1D23, TBC1D24, TBCD, TBCE, TBCK, TBL1XR1, TBR1, TBX1, TBX15, TBX20, TBX22, TBX3, TBX4, TBX5, TBXAS1, TCF12, TCF20, TCF4, TCN2, TCTN2, TCTN3, TECPR2, TEK, TERT, TGFB1, TGFB2, TGFB3, TGIF1, TH, THOC2, THOC6, THRA, THRB, TLK2, TMCO1, TMEM126B, TMEM165, TMEM216, TMEM231, TMEM237, TMEM240, TMEM67, TMEM70, TMPRSS6, TMTC3, TNIK, TOE1, TP63, TPP1, TRAPPC11, TRAPPC2, TRAPPC6B, TRAPPC9, TREX1, TRIM32, TRIO, TRIP11, TRIP12, TRIT1, TRMT1, TRMT10A, TRPM1, TRPS1, TRPV4, TSC1, TSC2, TSEN2, TSEN34, TSEN54, TSFM, TSHB, TSHR, TSPAN7, TTC19, TTC8, TTI2, TUBA1A, TUBA8, TUBB, TUBB2A, TUBB2B, TUBB3, TUBB4A, TUBG1, TUBGCP4, TUBGCP6, TUSC3, TWIST1, TWIST2, TXNL4A, TYR, TYRP1, UBA5, UBE2A, UBE3A, UBE3B, UBR1, UBTF, UGT1A1, UMPS, UNC80, UPB1, UPF3B, UROC1, UROS, USB1, USP27X, USP9X, UVSSA, VAMP1, VIPAS39, VLDLR, VPS13B, VPS33B, VPS53, VRK1, VSX2, WAC, WASF1, WASHC5, WDPCP, WDR19, WDR26, WDR35, WDR4, WDR45, WDR45B, WDR62, WDR73, WDR81, WNT1, WNT10B, WNT3, WNT7A, WRAP53, WWOX, XPA, XPC, XRCC4, XYLT1, YWHAG, YY1, ZBTB18, ZBTB20, ZBTB24, ZC3H14, ZC4H2, ZDHHC9, ZEB2, ZFP57, ZFYVE26, ZIC1, ZIC2, ZIC3, ZMPSTE24, ZMYND11, ZNF148, ZNF335, ZNF711, ZSWIM6
Column: 13578_2024_1268_MOESM7_ESM.xlsx-ID_associated_gene-HGNC

Genes (44): ABCC9, ADRA2A, CHST8, COL6A1, CRIM1, CXXC4, DCN, DLC1, EMID1, FRAS1, GALNT14, GFAP, GFRA1, GNAL, GNG4, GPR149, GPR83, GRIA3, HPCAL1, IFITM10, IL1RAPL2, ITGB8, KCNK1, KIT, LNX1, MAMDC2, MAP2, MN1, NELL1, NTNG2, NXPH1, PCDH8, PDGFD, PLCXD2, PLD1, PLD5, POSTN, PREX1, RGS12, SHISA8, SLITRK1, TBR1, TRHDE, VAV2
Column: 13578_2024_1268_MOESM7_ESM.xlsx-neuron_marker_Genes-Unnamed_0

Genes (1305): AACS, ABCC9, ABCG4, ABHD13, ABHD17A, ABHD18, ABHD2, ABHD5, ABHD6, ABTB1, ACAP2, ACSL6, ACTN2, ACVR1, ACVR1C, ADAM23, ADAMTS5, ADCY2, ADCY9, ADGRB3, ADO, ADRB1, AFM, AGGF1, AGO1, AGO3, AGO4, AGPAT3, AHCYL1, AHCYL2, AHNAK2, AHR, AIDA, AIFM2, AJUBA, AKAP10, AKT2, ALDH1A2, ALDH8A1, ALG14, ALPK3, ALX4, AMD1, AMER2, AMMECR1, ANGPTL2, ANGPTL3, ANKRD12, ANKRD13A, ANKRD28, ANKRD33B, ANKRD44, ANKRD52, ANO4, ANO8, ANXA7, AP1G1, AP3S1, APLN, APPL2, AQP2, ARB2A, ARF6, ARHGAP31, ARHGAP42, ARHGAP44, ARHGAP5, ARHGEF18, ARID4B, ARK2C, ARK2N, ARMC1, ARSK, ASH1L, ASPH, ASPNAT, ASXL2, ATG14, ATG7, ATOH8, ATP10A, ATP11A, ATP11B, ATP1B1, ATP2A2, ATP2B2, ATPAF1, ATXN1, ATXN1L, ATXN7, AZIN1, B3GALNT2, B3GALT2, B4GALT5, BACH1, BACH2, BAG4, BAIAP2L1, BAZ1A, BAZ2A, BBX, BCAP31, BCL11B, BCL2L11, BCL2L13, BCOR, BCORL1, BDP1, BEND3, BEND6, BHLHE22, BICRAL, BLOC1S5, BLZF1, BMP2K, BMP7, BNIP2, BNIP3L, BRD1, BRI3BP, BRWD3, BSN, BTAF1, BTBD1, C11orf87, C1GALT1, C21orf91, C2CD2, C2CD4C, C2orf68, C6orf47, C8A, CA7, CABLES2, CACFD1, CACNA1C, CACNA1D, CACNA1G, CACNA1H, CACNA1I, CACNB2, CADM2, CADPS, CADPS2, CALCOCO1, CALM3, CALN1, CAMK2A, CAMK2N1, CAMK4, CAMKK2, CAPN2, CASTOR2, CBARP, CBFA2T2, CCAR1, CCDC167, CCDC85C, CCNG2, CCNI, CCNJ, CCNY, CCT6A, CCZ1, CCZ1B, CD2AP, CD69, CD83, CDC37L1, CDC42, CDC42BPA, CDC42EP2, CDCA7L, CDH11, CDH12, CDH20, CDH6, CDK19, CDK6, CDK8, CEACAM19, CELF2, CEND1, CEP128, CEP63, CEP85L, CERK, CFL2, CHD1, CHD7, CHD9, CHGA, CHIC1, CHIC2, CHM, CHORDC1, CHRM2, CHRM3, CHST1, CHST10, CHST9, CILK1, CISD1, CLASP2, CLDN11, CLDN22, CLEC16A, CLGN, CLPB, CNEP1R1, CNIH4, CNN2, CNOT6L, CNST, CNTN3, COL19A1, COL24A1, COL5A1, COPS2, CPD, CPEB3, CPLX1, CPNE8, CPSF6, CREB5, CRKL, CSDC2, CSE1L, CSMD1, CSMD3, CSNK1A1, CSNK1G3, CSNK2A1, CSTF2T, CTBP1, CTDSP2, CTDSPL, CTNNA3, CTSF, CTTNBP2, CTTNBP2NL, CUL3, CUL4A, CXADR, CXCL12, CXXC4, CYB5R4, CYSRT1, CYYR1, DAAM1, DAB2IP, DAG1, DBN1, DCAF8, DCBLD2, DCDC2, DCHS2, DCLK2, DCP1A, DCUN1D1, DCUN1D3, DDI2, DDX3X, DENND11, DENND1A, DENND4B, DENND5B, DESI1, DESI2, DEXI, DFFB, DGKG, DHX40, DIP2C, DIPK2A, DIRAS1, DIRAS2, DMRT2, DMRT3, DMXL1, DNAJB1, DNAJB12, DNAJB5, DNAL1, DNLZ, DNMT3A, DOK6, DPP8, DR1, DRC12, DSCAML1, DSP, DSTYK, DTX2, DUS2, DUSP1, DUSP10, DUSP16, DUSP4, DUSP5, DUSP8, DVL2, DYRK1A, E2F6, E2F7, EBAG9, EDIL3, EFCAB14, EFEMP2, EFHC2, EFNA2, EFNA3, EFNB2, EFR3A, EGFR, EGR2, EHBP1L1, EHD1, EIF1, EIF2S3, EIF3J, EIF4E3, EIF4G2, ELAVL3, ELFN2, ELMOD2, ELOVL1, ELOVL2, ELOVL6, EMCN, EML3, EML6, EMSY, EN2, ENHO, ENTPD7, EPC2, EPHA4, EPHA5, EPHA7, EPHA8, EPS8, ERBB4, ERBIN, ERG, ERP29, ESRRA, ESRRG, ETFB, ETV5, EVX2, EXO1, EZH2, FAHD2A, FAM117B, FAM135B, FAM167A, FAM168A, FAM184B, FAM20C, FAM221B, FAM222B, FAM3C, FAM47E, FAM76B, FAM78A, FAM81A, FANCM, FAT3, FBN2, FBXL17, FBXL4, FBXL7, FBXO32, FBXO33, FBXO41, FBXW7, FGB, FGD4, FGF11, FGF9, FGL2, FHIP2B, FHL3, FITM2, FKBP1A, FKBP1C, FKBP4, FLI1, FMC1-LUC7L2, FMNL2, FNBP1L, FNDC5, FNIP1, FNIP2, FOXK1, FOXN3, FOXP1, FOXP4, FRMD6, FRMPD3, FRRS1L, FRS2, FRY, FSTL1, FSTL4, FURIN, FUT9, FXYD6, FZD8, GABBR2, GABRA1, GAD2, GALNT1, GAN, GAREM1, GARIN6, GBP2, GCA, GDAP2, GDF6, GFPT1, GIGYF1, GINS2, GIPC1, GJC1, GK5, GLCE, GLIS2, GLRA3, GNA13, GNAT1, GOLGA3, GORASP2, GPAM, GPATCH8, GPCPD1, GPD2, GPR137B, GPR137C, GPR158, GPR180, GPR22, GPR26, GPR88, GPRC5A, GPRIN3, GPX7, GRAMD2B, GRAMD4, GREB1, GREM2, GRIA1, GRID2, GRIK3, GRIN2A, GRIP1, GRK6, GRM2, GRM5, GRM7, GSK3B, GSPT1, GTF2A1, GTPBP10, GUCY1A2, GULP1, GXYLT1, H3-3B, H3-5, HACL2, HAPLN2, HCFC2, HCN2, HCRT, HDX, HECW2, HEG1, HERC3, HERPUD2, HEY2, HIC1, HIP1R, HIPK2, HIVEP3, HK3, HLA-DQA1, HLA-DQA2, HLF, HLTF, HMBOX1, HMGCLL1, HMGN3, HNRNPA3, HNRNPDL, HNRNPU, HOMER1, HOXC4, HOXC8, HOXD10, HOXD11, HOXD12, HSPE1-MOB4, HTR2C, HTT, HYCC2, HYPK, IBTK, ICMT, IDE, IDH1, IFT20, IFT56, IGFBP5, IGLON5, IKZF1, IKZF4, IL1RAPL1, IMPA2, INAFM1, ING2, INPP5A, INSL5, INSYN2B, INTS2, IRS2, ISM2, ITGA5, ITGA8, ITGA9, ITPRID2, JADE1, JADE2, JAG1, JAKMIP2, JCAD, JDP2, JMY, JPH2, KANK4, KAT2B, KAT5, KCNA1, KCNA2, KCNAB3, KCNB1, KCNC1, KCNC2, KCNC3, KCND1, KCND2, KCNH1, KCNJ3, KCNMB2, KCTD12, KDELR3, KDM1A, KDM2A, KDM4A, KDM5B, KDM7A, KHDC4, KIAA1671, KIAA1958, KIF3B, KISS1, KIT, KLF11, KLF12, KLF15, KLF2, KLF4, KLF7, KLHL10, KLHL15, KLHL17, KLHL28, KLHL3, KMT2A, KPNB1, KRT1, L3MBTL4, LAPTM4B, LATS2, LBH, LBX1, LCOR, LCP2, LDLRAD4, LEMD2, LEMD3, LEPROT, LGI3, LHFPL2, LIFR, LIMCH1, LIN54, LINGO2, LMBR1L, LMTK2, LONRF3, LRATD1, LRCH1, LRP12, LRP6, LRRC10B, LRRC20, LRRC4, LRRN3, LUC7L2, LURAP1L, LUZP1, LUZP2, LVRN, LZTS3, MAF, MAFK, MAML1, MAN2A1, MAP2K4, MAP3K1, MAP3K20, MAP4K2, MAPK10, MAPK1IP1L, MAPK8, MAPKAPK2, MARCHF7, MARCHF8, MARCHF9, MARK1, MARK3, MAX, MBD2, MBD5, MBD6, MBNL2, MBOAT1, MBOAT2, MBTPS2, MCTS1, MECP2, MED1, MED14, MED27, MEF2A, MEGF11, MEGF9, MEIS1, METTL22, METTL9, MGAT5B, MGLL, MGRN1, MIA3, MID2, MIER3, MIMS2, MINAR1, MITF, MKRN2, MLC1, MLXIP, MOB4, MOSMO, MPC1, MPP1, MRGBP, MSANTD2, MSI1, MSI2, MSRB3, MTDH, MTF1, MTMR4, MTSS1, MTUS1, MTUS2, MXD1, MYBPC3, MYO1B, MYO1C, MYO1D, MYO1F, MYT1L, NAA15, NAA20, NAA25, NAB2, NABP1, NACC2, NAGPA, NAT10, NATD1, NBEA, NBEAL2, NCK1, NCKAP5, NCLN, NCOA1, NCOA2, NCOA3, NDST1, NECAB3, NECAP1, NECTIN1, NEFH, NEGR1, NETO1, NEUROD1, NEUROD2, NEUROD4, NF1, NFASC, NFATC1, NFATC2, NFIA, NFIB, NFIX, NFYB, NHERF2, NIPA1, NIPAL1, NIPBL, NKAIN1, NKAPD1, NKPD1, NLGN4X, NOTCH1, NOVA1, NOVA2, NPAS3, NPC1, NR1H4, NR3C1, NREP, NRG1, NRG2, NRG3, NRP1, NRXN1, NRXN3, NSF, NSG1, NSUN4, NT5DC2, NTAQ1, NTPCR, NUCKS1, NUDCD3, NUTF2, NXT2, OGFRL1, OPCML, OPRPN, OSBP2, OSBPL3, OSBPL8, OSER1, OSGEP, OSTM1, OTUD4, OTUD7A, OTUD7B, OXR1, OXSR1, PABPC4L, PAFAH1B2, PAIP1, PAK3, PALM2AKAP2, PANX2, PAPLN, PAQR3, PARP8, PAX5, PAXBP1, PBX3, PCGF5, PCMTD1, PDCD6, PDCD6IP, PDCL, PDCL3, PDE10A, PDE1B, PDE3A, PDE4A, PDE4D, PDE7A, PDGFRA, PDHB, PDLIM3, PDS5A, PDZD2, PEX3, PGP, PHACTR4, PHF20, PHF3, PHIP, PHLDB2, PHLPP2, PHTF2, PIAS2, PIAS4, PIK3CA, PIK3R3, PIP4K2C, PIP4P2, PIP5KL1, PITPNA, PITPNM2, PKDCC, PKN2, PLA2G15, PLCB1, PLD5, PLEKHA5, PLEKHA7, PLEKHB2, PLEKHG3, PLEKHO2, PLK2, PLPPR4, PLXDC2, PLXNA2, PLXNA3, PLXNB2, PMEPA1, POLR2C, POLR2H, POU6F2, PPARGC1A, PPARGC1B, PPIC, PPM1E, PPP1CB, PPP1R14B, PPP1R16B, PPP1R37, PPP1R7, PPP1R9A, PPP2R5C, PPP4R2, PPP4R3A, PPP5C, PPP6C, PPP6R2, PPP6R3, PPTC7, PRADC1, PRDM1, PRDM16, PRKAA1, PRKAB1, PRKAB2, PRKAR2B, PRKD3, PROX1, PRPF38B, PRR16, PRRT4, PSMD12, PTBP1, PTCHD4, PTGES2, PTGFRN, PTN, PTP4A3, PTPN2, PTPN4, PTPN5, PTPRD, PTRH2, PURA, PURB, PWWP2A, PXN, PYGO1, QKI, QSER1, QTMAN, RAB11A, RAB11B, RAB35, RAB8A, RAB9A, RAC1, RAD54L2, RALBP1, RANBP1, RANBP2, RANBP9, RAP2C, RAPGEF5, RAPH1, RASAL2, RASGRF1, RASIP1, RASSF8, RAVER2, RBM12, RBM24, RBM27, RBM41, RBMS3, RBPJ, RCAN2, RCC1, RCN3, RCOR2, RELL2, REPS2, RETREG3, REXO1, RFTN1, RFX6, RFX7, RGS7BP, RHOBTB1, RIC1, RIC8B, RICTOR, RIMKLA, RIMKLB, RIMS3, RIMS4, RMND5A, RNASE6, RNF10, RNF138, RNF141, RNF150, RNF152, RNF157, RNF180, RNF38, RNF39, RNF4, RORA, RORB, RPAP2, RPGRIP1L, RPL15, RPL28, RPL37, RPS13, RRAGD, RREB1, RRM2B, RSBN1, RSKR, RWDD1, RWDD4, RYR2, RYR3, SAMD8, SAR1B, SASH3, SATB2, SBK1, SBNO1, SBSPON, SCN1A, SCN1B, SCN2A, SCN8A, SCRT1, SCRT2, SDR39U1, SELENOT, SEMA4D, SEPHS1, SEPTIN3, SERBP1, SERP1, SERPINA3, SERPINI1, SESTD1, SETD1B, SETD7, SEZ6L2, SFMBT2, SFPQ, SFXN1, SFXN5, SGCG, SGO1, SGPL1, SGTB, SH3BP5, SH3PXD2B, SH3TC1, SHANK2, SHC3, SHISA9, SHISAL1, SHOX, SHROOM2, SIK1, SIK2, SIPA1L2, SIPA1L3, SIRT6, SKI, SKIL, SLAIN1, SLAMF9, SLC12A2, SLC12A5, SLC12A6, SLC16A10, SLC17A6, SLC1A5, SLC22A23, SLC24A2, SLC24A3, SLC25A5, SLC25A51, SLC30A4, SLC30A5, SLC35A1, SLC35A4, SLC35E2B, SLC36A4, SLC39A13, SLC43A2, SLC44A1, SLC45A3, SLC46A3, SLC4A7, SLC5A7, SLC67A1, SLC6A1, SLC6A15, SLC6A17, SLC6A6, SLC6A8, SLC6A9, SLC8A1, SLC9A7, SLMAP, SLX4, SMARCA5, SMC1A, SMC6, SMURF1, SMURF2, SNAP91, SNN, SNRK, SNX25, SNX27, SOCS6, SORL1, SOX11, SOX6, SP1, SP4, SP9, SPATA13, SPATA16, SPATS2, SPHK2, SPMIP4, SPOCK2, SPRY3, SPTBN4, SPTLC1, SPTLC2, SPTY2D1, SRC, SRGAP3, SRPK2, SRPRA, SRSF6, SS18, SSBP2, SSBP3, SSR1, SSX2IP, ST13, ST18, ST3GAL3, ST6GAL2, STAC, STAC2, STC1, STC2, STK11, STK3, STK35, STK38, STK38L, STK40, STRBP, STRIP2, STRN, STT3B, STX17, STX1B, STXBP5L, STYX, SUB1, SUGP2, SULF1, SUZ12, SV2A, SWT1, SYN3, SYNCRIP, SYNDIG1, SYNJ1, SYT1, SYT7, SZRD1, TADA2B, TAF12, TAF7L, TAFA5, TARDBP, TBC1D1, TBC1D12, TBC1D19, TBL1XR1, TBR1, TBX15, TBX18, TBX3, TCF12, TCF3, TCF4, TCHP, TCTN3, TDRD7, TEAD1, TECPR2, TEF, TENT4A, TESK2, TET3, TEX2, TEX44, TFAP2A, TFAP2C, TGFA, THBS4, THNSL1, THRB, TJP1, TLCD4, TM4SF1, TMC7, TMED5, TMEM125, TMEM132B, TMEM170B, TMEM184A, TMEM218, TMEM229B, TMEM252, TMEM33, TMEM50B, TMEM87B, TMF1, TMSB15B, TMTC4, TMX1, TNC, TNFAIP1, TNIK, TNRC6B, TNXB, TOP1, TOR1B, TOX3, TPBGL, TPCN1, TRAF3, TRAM2, TRIM23, TRIM24, TRIM3, TRIM33, TRIM67, TRIP12, TRMT2B, TRMT6, TRMT9B, TRPC3, TRPC4, TRPM3, TRPS1, TSC22D2, TSLIG3A, TSN, TSNAX, TSPAN33, TSSK6, TTC28, TTC6, TTC9, TULP4, TUT1, TWIST1, UBE2F, UBE2G1, UBE2G2, UBE2H, UBE2K, UBE2W, UBE2Z, UBE3C, UBLCP1, UBN2, UBTD2, UBXN4, UCHL3, UGCG, UGP2, ULK2, UNC79, UNC93B1, UPF2, USF2, USP28, USP30, USP36, USP38, USP45, USP46, VARS1, VASH2, VAX1, VGLL2, VKORC1, VMA21, VPS13A, VPS37A, VPS39, VWA5B2, WBP1L, WIF1, WNT2B, WNT7A, WWC1, WWC2, WWP2, XKR4, XKR7, XPO4, XRN1, XRRA1, YBX1, YBX3, YIPF6, YTHDC1, YTHDF3, ZBTB18, ZBTB20, ZBTB21, ZBTB34, ZBTB37, ZBTB38, ZBTB4, ZBTB47, ZBTB7A, ZBTB7B, ZC3H11A, ZC3H12C, ZC3H3, ZC3H6, ZCCHC2, ZDHHC1, ZDHHC21, ZDHHC3, ZDHHC5, ZEB2, ZFP36L2, ZFPM2, ZFYVE16, ZMAT4, ZMYM2, ZMYND11, ZNF148, ZNF217, ZNF280C, ZNF326, ZNF385A, ZNF385B, ZNF385D, ZNF449, ZNF451, ZNF496, ZNF516, ZNF654, ZNF710, ZNF76, ZNF770, ZNF804A, ZNF804B, ZNHIT6, ZSWIM4, ZZEF1
Column: 13578_2024_1268_MOESM8_ESM.xlsx-human_TargetScan8_0_miR-137-Target_gene

Paper: PMC11212353 (part 6 of 6)
